Gene lists read by software from the paper's tables and supplementary files (Rummagene). Names were converted to human gene symbols, whatever the organism studied; row order is not kept.

Genes (9): C12orf57, SUPT20H, C4A, C9, C3, C7, C6, C2, C5
Column: antibiotics-10-00670.nxml--Chicken_N
Caption: feces and 9/50 (18%) from tracheal swabs. Details of pathogen isolation are presented in **Table 1**  Phenotypic and genotypic characteristics of 20 positive cefotaxime-resistant E. coli, recovered from fecal and tracheal samples of a diarrheic chicken farm in TunisiaC1C5C9C3C12C6C4C7C8C13C2C10C11

Paper: PMC8229138
